Paper: PMC9233413
Gene lists read by software from the paper's tables and supplementary files (Rummagene). Names were converted to human gene symbols, whatever the organism studied; row order is not kept.

Column: FSB2-36-0-s008.xlsx-Known_SG_proteins-Known_SG_proteins_611_overlapping_genes_from_Markmiller_et_al_2018_Table_S7_and_Youn_et_al_2018_Table_S8
Caption: Data S5  Click here for additional data file
Genes (603): ABCF1, ACTBL2, ACTR1A, ACTR1B, ADAR, ADD1, AGO1, AGO2, AHSA1, AKAP9, ALDH18A1, ALG13, ALYREF, ANG, ANKHD1, ANKRD17, ANP32E, ANXA1, ANXA6, ANXA7, APEX1, APOBEC3G, AQR, ARPC1B, ASCC1, ASCC3, ATAD2, ATAD3A, ATP2C1, ATP5F1A, ATXN2, ATXN2L, BAG3, BANF1, BCCIP, BICC1, BRAT1, BRF1, BTG3, CALML5, CALR, CALR3, CAP1, CAPRIN1, CAPZA2, CARHSP1, CASC3, CBFB, CBX1, CCAR1, CCDC124, CCDC9B, CCR4, CCT3, CCT6A, CDC37, CDC5L, CDC73, CDK1, CDK2, CELF1, CELF2, CENPB, CEP192, CEP85, CFL1, CHCHD3, CHORDC1, CHP1, CIP2A, CIRBP, CIT, CLIC4, CNBP, CNN3, CNOT1, CNOT10, CNOT11, CNOT12, CNOT2, CNOT3, CNOT4, CNOT6, CNOT6L, CNOT7, CNOT8, CNOT9, CORO1B, CPEB1, CPEB2, CPEB3, CPEB4, CPSF3, CPSF6, CPSF7, CPVL, CRYAB, CSDE1, CSE1L, CSTF1, CTNNA2, CTNND1, CTTNBP2NL, CWC22, CYFIP2, DAZAP1, DAZAP2, DAZL, DCD, DCP1A, DCP1B, DCP2, DCTN1, DDX1, DDX19A, DDX21, DDX39A, DDX39B, DDX3X, DDX3Y, DDX47, DDX5, DDX50, DDX6, DERA, DHX30, DHX33, DHX36, DHX57, DHX58, DHX9, DIS3L, DISC1, DKC1, DNAJA1, DNAJC8, DPYSL2, DPYSL3, DROSHA, DSP, DST, DSTN, DTX3L, DVL3, DYNC1H1, DYNLL2, DYRK3, DZIP1, DZIP3, EDC3, EDC4, EIF2A, EIF2AK1, EIF2AK2, EIF2S1, EIF2S2, EIF2S3, EIF3A, EIF3B, EIF3C, EIF3D, EIF3E, EIF3F, EIF3G, EIF3H, EIF3I, EIF3J, EIF3K, EIF3L, EIF3M, EIF4A1, EIF4A2, EIF4A3, EIF4B, EIF4E, EIF4E2, EIF4ENIF1, EIF4G1, EIF4G2, EIF4G3, EIF4H, EIF5, EIF5A, EIF5A2, EIF5B, ELAVL1, ELAVL2, ELAVL3, ELAVL4, EPPK1, ETF1, EWSR1, FAM120A, FAM120C, FAM193A, FASTK, FBL, FBRSL1, FHL1, FLNB, FMR1, FNDC3B, FSCN1, FTSJ3, FUBP1, FUBP3, FUS, FXR1, FXR2, G3BP1, G3BP2, GARRE1, GBP2, GFPT1, GIGYF2, GLE1, GNB2, GRB7, GRSF1, GSPT1, GSPT2, H1-0, H1-10, H2AZ2, HABP4, HDAC6, HELZ, HELZ2, HMGA1, HMGB3, HMGN1, HNRNPA0, HNRNPA1, HNRNPA2B1, HNRNPA3, HNRNPAB, HNRNPC, HNRNPD, HNRNPH1, HNRNPH2, HNRNPK, HNRNPL, HNRNPM, HNRNPR, HNRNPU, HNRNPUL1, HOPX, HSP90AA1, HSPA4, HSPA8, HSPA9, HSPB1, HSPD1, HTT, IBTK, IGF2BP1, IGF2BP2, IGF2BP3, IK, ILF2, ILF3, IPO7, IPO8, ITGB1, KANK2, KHDRBS1, KHDRBS3, KHSRP, KIAA0232, KIF1B, KIF23, KLC1, KPNA1, KPNA2, KPNA4, KPNA5, KPNA6, KPNB1, LARP1, LARP1B, LARP4, LARP4B, LBR, LEMD3, LIN28A, LIN28B, LMNA, LPP, LSM1, LSM12, LSM14A, LSM14B, LSM3, LUC7L, LUZP1, MACF1, MAEL, MAGEA4, MAGED1, MAGED2, MAGOHB, MAP1LC3A, MAP4, MAP4K4, MAPK8, MAPRE1, MARF1, MATR3, MBNL1, MBNL2, MCM4, MCM5, MCM7, MCRIP1, MCRIP2, METAP1, METAP2, MEX3A, MEX3B, MEX3C, MEX3D, MFAP1, MKI67, MKRN2, MOV10, MSH6, MSI1, MSI2, MTHFD1, MYO6, N4BP2, NELFE, NEXN, NFX1, NKRF, NOLC1, NONO, NOP58, NOSIP, NPM1, NSUN2, NTMT1, NUCLEOLIN, NUDC, NUFIP2, NUP205, NUP98, NXF1, OAS1, OAS2, OAS3, OBI1, OGFOD1, OGG1, OGN, OTUD4, PABPC1, PABPC3, PABPC4, PABPC5, PAK4, PALLD, PAN2, PAN3, PARG, PARN, PARP12, PATL1, PAWR, PCBP1, PCBP2, PCNA, PDCD6IP, PDLIM1, PDLIM4, PDLIM5, PDS5B, PEG10, PELO, PFDN4, PFN1, PFN2, PGAM5, PHB2, PHLDB2, PKP1, PKP2, PKP3, PNPT1, POLR2B, PPIP5K1, PPME1, PPP1R10, PPP1R18, PPP1R8, PPP2R1A, PQBP1, PRDX1, PRDX6, PRKCA, PRKRA, PRMT1, PRMT5, PRRC2A, PRRC2B, PRRC2C, PSD3, PSMD2, PSPC1, PTBP1, PTBP3, PTGES3, PTK2, PUM1, PUM2, PURA, PURB, PXDNL, PYCR1, QKI, R3HDM1, R3HDM2, RAB1A, RACGAP1, RACK1, RAD21, RAN, RANBP1, RBBP4, RBFOX1, RBM12B, RBM15, RBM17, RBM25, RBM26, RBM3, RBM4, RBM42, RBM47, RBMS1, RBMS2, RBMX, RBPMS, RC3H1, RC3H2, RCC1, RCC2, RECQL, RFC3, RFC4, RGPD3, RHOA, RIGI, RNASEL, RNF214, RNH1, RO60, ROCK1, RPL3, RPS11, RPS18, RPS19, RPS24, RPS3, RPS6, RPS6KA3, RSL1D1, RTCA, RTCB, RTRAF, S100A7A, S100A9, SAFB2, SAMD4A, SCAPER, SEC24C, SECISBP2, SERBP1, SF1, SFN, SFPQ, SIPA1L1, SLBP, SMAP2, SMARCA1, SMC4, SMG1, SMG6, SMG7, SMN1, SMN2, SMU1, SND1, SNRPF, SNTB2, SORBS1, SORBS3, SPATS2L, SPECC1L, SRI, SRP68, SRP9, SRRT, SRSF1, SRSF3, SRSF4, SRSF5, SRSF7, SRSF9, ST7, STAT1, STAU1, STAU2, STIP1, STRAP, SUGP2, SUGT1, SUN1, SYCP3, SYNCRIP, SYNE1, TAF15, TARDBP, TCEA1, TCP1, TDRD3, TDRD7, TERT, TIA1, TIAL1, TMEM131, TMOD3, TNKS, TNPO1, TNPO2, TNRC6A, TNRC6B, TNRC6C, TOMM34, TOP3B, TPM1, TPM2, TPT1, TRA2B, TRAF2, TRDMT1, TRIM2, TRIM21, TRIM25, TRIM3, TRIM56, TRIP6, TSC1, TSLIG3A, TTC17, TUBA1C, TUBA3C, TUBA4A, TUBB3, TUBB8, TUFM, TUT4, TXN, U2AF1, UBA1, UBAP2, UBAP2L, UBL4A, UPF1, UPF2, UPF3A, UPF3B, USP10, USP5, USP6, UTP18, VASP, VCP, WDR62, XRN1, XRN2, YARS1, YBX1, YBX3, YES1, YTHDF1, YTHDF2, YTHDF3, YWHAB, YWHAH, YWHAQ, ZBP1, ZC3H11A, ZC3H14, ZC3H7A, ZC3H7B, ZC3HAV1, ZCCHC14, ZCCHC2, ZCCHC3, ZFP36, ZNF598, ZNF638
